Paper: PMC11157885
Source: Rummagene, which extracts columns of genes from supplementary tables. Genes are given as human symbols even where the study used another organism, and not in the table's order.

Column: 12879_2024_9464_MOESM1_ESM.docx-0-Marker
Genes (11): CD14, CD33, CCR6, CD28, CD27, CD86, CD19, NCAM1, ICOS, CCR7, PTPRC

Column: 12879_2024_9464_MOESM1_ESM.docx-0-Marker_1
Genes (10): KLRB1, CD8A, CTLA4, CD4, IL7R, B3GAT1, CD38, CXCR3, CXCR5, CCR4
